Paper: PMC10656057
Source: Rummagene, which extracts columns of genes from supplementary tables. Genes are given as human symbols even where the study used another organism, and not in the table's order.

Column: v1.xml-Tab_2-Gene
Genes (19): ARID2 NCBP1 MRI1 SMARCD1 VPS4B INTS8 AQR TIMM13 SLFN11 PPP4R1 RB1 CDK2 H3C1 PCNA SNX3 YARS1 SMU1 PNPLA6 ARHGAP15
